Paper: PMC13555248
Gene lists read by software from the paper's tables and supplementary files (Rummagene). Names were converted to human gene symbols, whatever the organism studied; row order is not kept.

Column: ceo-2025-00142-Supplementary-Fig-1.pdf-0-TSLP
Genes (7): CCL24, CXCL1, IL10, IL17A, IL6, MMP9, VEGFA
